Paper: PMC10968709 (part 2 of 2)
Source: Rummagene, which extracts columns of genes from supplementary tables. Genes are given as human symbols even where the study used another organism, and not in the table's order.

Column: aging-16-205591-s001.xls-UVM-Differentially_expressed_genes_DEGs_between_the_low-HPDL_subgroup_and_the_high-HPDL_subgroup_in_UVM
Genes (2304): A1BG, A1CF, AAAS, AARSD1, AATF, ABAT, ABCA1, ABCA2, ABCB5, ABCC11, ABCC5, ABCD2, ABCF3, ABCG2, ABCG5, ABHD1, ABHD10, ABHD12B, ABHD6, ABHD8, ABLIM2, ABLIM3, ABRACL, ACAD10, ACAD9, ACAP3, ACD, ACE2, ACKR2, ACOT11, ACOT7, ACOT8, ACR, ACRBP, ACSM3, ACSM5, ACTA2, ACTN1, ACTN4, ACTR8, ADA, ADAM23, ADAMTS1, ADAMTS14, ADAMTS7, ADAMTSL5, ADAP2, ADCY5, ADGRB1, ADGRB3, ADIPOR2, ADPRH, ADPRS, ADRB1, ADSL, AFAP1L1, AGFG2, AGMAT, AGO1, AGXT, AHCYL2, AHNAK, AICDA, AIF1, AIMP2, AK1, AK2, AKAP19, AKAP8L, AKNA, AKR1A1, AKR7A2, AKR7A3, ALAS1, ALDH1A1, ALDH1L2, ALDH9A1, ALKAL1, ALOX5AP, ALPL, ALS2CL, AMDHD1, AMER2, AMN, ANAPC13, ANAPC2, ANG, ANK3, ANKFN1, ANKRD20A1, ANO10, ANO5, ANP32B, ANTXR1, AOAH, AP2M1, AP3M2, AP4B1, AP5Z1, APBA1, APBB1IP, APBB3, APH1B, APLN, APLP2, APOB, APOBEC3A, APOC1, APOE, APOL2, APP, AQP11, ARAP3, ARF4, ARG1, ARHGAP30, ARHGAP4, ARHGAP9, ARHGDIB, ARHGEF10L, ARHGEF19, ARHGEF4, ARHGEF40, ARID5B, ARL11, ARL8A, ARMCX4, ARRB2, ARRDC3, ARSB, ARSI, ARVCF, ARX, ASAP3, ASB2, ASCL2, ASF1B, ASGR2, ASMT, ASMTL, ASPA, ASPHD2, ASS1, ASTE1, ASTN1, ASXL3, ATAD3B, ATF7, ATIC, ATOH7, ATP12A, ATP13A4, ATP4A, ATP4B, ATP6V0A4, ATP6V0B, ATP6V0E1, ATP6V1B2, ATP7B, ATP8A1, ATP8B4, ATXN1, ATXN7L2, AUNIP, AUP1, AURKA, AURKAIP1, AURKB, AVPI1, AXIN1, AXIN2, B3GAT1, B3GNT7, B3GNT9, B4GALT1, B4GALT2, B4GALT7, BAAT, BAG3, BAIAP2L2, BAIAP3, BAMBI, BANF2, BARX1, BCAN, BCL2A1, BCL2L12, BCL2L13, BCL9, BDH1, BEAN1, BEND5, BFSP1, BHLHA9, BHLHE40, BHLHE41, BHMT2, BIN2, BIRC5, BLCAP, BLK, BLOC1S1, BLVRB, BMP2, BMP4, BMX, BRD3OS, BRF2, BRI3, BSDC1, BST2, BTBD17, BTBD19, BTF3, BUB1, BUB1B, C10orf67, C11orf21, C16orf54, C17orf67, C19orf12, C19orf38, C19orf44, C19orf81, C1QA, C1QB, C1QBP, C1QC, C1QL2, C1QL4, C1orf116, C1orf122, C1orf159, C1orf162, C1orf216, C1orf50, C2orf66, C3AR1, C3orf18, C3orf62, C4BPB, C5AR2, C5orf22, C5orf46, C8orf48, CA10, CA14, CA7, CABCOCO1, CABP2, CACHD1, CACNA1A, CACNA1C, CACNA1D, CACNA1I, CACNA2D1, CACNG3, CACNG7, CACNG8, CADM4, CADPS, CALML6, CAMK2N1, CAMK2N2, CAND2, CAPN12, CAPN3, CAPN5, CAPZB, CARD9, CASP9, CASS4, CASTOR1, CASTOR2, CASZ1, CATSPER1, CATSPER3, CATSPER4, CATSPERD, CBLC, CBX5, CBX6, CC2D1B, CCAR2, CCDC106, CCDC127, CCDC13, CCDC149, CCDC152, CCDC159, CCDC163, CCDC170, CCDC174, CCDC181, CCDC24, CCDC3, CCDC38, CCDC71, CCDC80, CCDC88B, CCDC9B, CCKBR, CCL17, CCL19, CCL2, CCL25, CCL8, CCN3, CCNA2, CCNB1, CCNB2, CCND3, CCNI, CCNJL, CCR1, CCR7, CCT3, CCT4, CCT7, CD14, CD163, CD19, CD1D, CD200R1, CD209, CD226, CD247, CD274, CD300C, CD300E, CD33, CD37, CD4, CD40, CD40LG, CD52, CD53, CD69, CD74, CD82, CD86, CDC20, CDC25C, CDC42, CDC42EP4, CDC45, CDC6, CDCA2, CDCA3, CDCA5, CDCA8, CDH24, CDH4, CDK1, CDK11B, CDK2AP1, CDKN1C, CDR2L, CDT1, CEACAM1, CEACAM4, CENPA, CENPM, CENPO, CENPW, CEP55, CERS2, CERS5, CES3, CES4A, CFAP119, CFAP221, CFAP251, CFAP276, CFAP300, CFAP54, CFAP61, CFAP77, CFAP90, CFAP91, CFAP92, CGB7, CGN, CH25H, CHAF1A, CHAMP1, CHCHD2, CHCHD6, CHD3, CHEK1, CHEK2, CHFR, CHMP7, CHRM1, CHST10, CHST11, CHST2, CHST5, CHST6, CIDEB, CIITA, CILP2, CIMAP2, CIMIP5, CIMIP6, CIMIP7, CIT, CKAP2L, CKMT1B, CKS1B, CKS2, CLCN2, CLCN6, CLDND2, CLEC10A, CLEC11A, CLEC2B, CLEC4E, CLEC4F, CLEC6A, CLEC7A, CLMN, CLXN, CMKLR1, CNIH2, CNKSR1, CNNM3, CNOT7, CNTN1, CNTN3, CNTROB, COA3, COBLL1, COCH, COL14A1, COL20A1, COL24A1, COL2A1, COL6A6, COL8A2, COL9A1, COLGALT1, COMTD1, COPZ1, CORO1A, CORO2A, CORT, COX6A2, COX8C, CPAMD8, CPEB1, CPED1, CPLX4, CPN1, CPNE2, CPQ, CREB5, CRHBP, CRISPLD2, CROCC, CROCC2, CRYBB1, CSF1, CSF1R, CSF2RB, CSF3R, CSMD2, CSRP1, CST6, CTH, CTHRC1, CTIF, CTNND1, CTSA, CTSB, CTSS, CTSZ, CTTNBP2, CTU1, CTU2, CUBN, CUX1, CX3CL1, CX3CR1, CXCL10, CXCL11, CXCL12, CXCL16, CXCL9, CXXC4, CYB561D1, CYB561D2, CYB5D2, CYB5R1, CYB5R2, CYBB, CYP26A1, CYP27B1, CYP2C9, CYP2J2, CYSLTR1, CYSTM1, CYTH2, CYTH4, CZIB, DAB2IP, DACT3, DAGLA, DARS2, DBF4B, DCHS1, DCLK2, DCT, DDB1, DDO, DDRGK1, DDX25, DDX39A, DDX54, DEF8, DENND2C, DENND5A, DEPDC1B, DGKE, DHDDS, DHRS13, DHRS4, DHRS7, DHRS7B, DIAPH3, DIPK1A, DIS3L2, DISP1, DKK3, DKKL1, DLEC1, DLG1, DLGAP1, DMD, DMGDH, DMKN, DMTN, DMXL2, DNAAF11, DNAAF3, DNAH1, DNAH11, DNAI4, DNAJB5, DNAJC7, DNASE1L3, DNASE2, DNPH1, DOCK2, DOCK3, DOCK5, DOCK6, DPEP2, DPF3, DPH1, DPP6, DPYD, DRC1, DRG1, DROSHA, DSC1, DSCAML1, DST, DTL, DUOX1, DUOX2, DUOXA1, DUS3L, DUSP14, DUSP15, DUSP18, DUSP7, DUSP9, DVL1, DVL3, DXO, DZIP3, EAF2, EBI3, EBNA1BP2, EBPL, ECH1, ECI1, EDA, EEF1AKMT1, EEFSEC, EEIG1, EFCAB12, EFCAB14, EFCAB8, EFCC1, EFEMP2, EFHC2, EFHD2, EFS, EHD4, EIF2AK1, EIF2B5, EIF3B, EIF3I, EIF4A2, EIF4A3, EIF4E1B, EIF4E2, ELAC2, ELMO1, ELOVL1, ELOVL7, ELP3, EMB, EMC9, EMCN, EMILIN3, EML3, EMP1, EMP2, ENC1, ENHO, ENO3, ENPP2, ENPP5, ENTPD2, EPB41L4A, EPB41L4B, EPHA4, EPHB1, EPHB2, EPOR, EPS8L1, ERAL1, ERBB3, ERBB4, ERGIC1, ERMAP, ESCO2, ESPL1, ESRRG, ESX1, ETFB, ETS1, EVA1B, EVC, EVI2B, EVI5L, EVL, EXOC4, EXOG, EYA2, F11, F13A1, FAAP20, FAM110D, FAM131A, FAM151A, FAM162A, FAM177B, FAM193B, FAM209A, FAM209B, FAM20A, FAM219A, FAM222A, FAM229A, FAM234B, FAM241A, FAM24B, FAM89B, FANK1, FAP, FAS, FASTKD4, FAT1, FBLN2, FBXL12, FBXL8, FBXO17, FBXO2, FBXO31, FBXO40, FBXO41, FBXO42, FBXO44, FCER1G, FCGR1A, FCGRT, FCHO1, FCHSD1, FCMR, FCN1, FCN3, FCRL6, FCRLA, FDX2, FEM1A, FEN1, FER1L5, FFAR4, FGD2, FGD3, FGD6, FGF1, FGF22, FGF4, FGFBP1, FGFR2, FGL1, FHIT, FIGNL2, FKBP1B, FLII, FLOT2, FLRT1, FLT3LG, FLYWCH2, FNBP1, FNDC11, FNDC4, FNTB, FOLR2, FOLR3, FOXD3, FOXM1, FOXO6, FPR1, FPR3, FSIP1, FTCDNL1, FTL, FTSJ1, FUCA1, FUOM, FUT2, FUZ, FXR2, FYCO1, FZD6, FZD9, GAB2, GABARAPL1, GABRB1, GABRG1, GABRQ, GADD45B, GAL, GAL3ST1, GALNT3, GALNTL6, GAPDH, GAPDHS, GAPT, GAREM1, GARNL3, GAS2L2, GATM, GBX2, GCSAM, GDA, GDF3, GDPGP1, GEMIN4, GGA2, GGTA1, GHDC, GID4, GIMAP1, GIMAP4, GIMAP5, GIMAP8, GINS2, GINS4, GIT1, GJB1, GJC1, GJC2, GJD3, GLB1L, GLDN, GLIPR2, GLP1R, GLT1D1, GM2A, GMFG, GMIP, GMPPB, GNA15, GNAI2, GNAO1, GNB1, GNG5, GNG8, GNGT2, GOLGA6B, GOLGA7B, GOLT1A, GORASP1, GP2, GPAT2, GPATCH3, GPC1, GPC2, GPHA2, GPR132, GPR137C, GPR149, GPR150, GPR153, GPR156, GPR157, GPR179, GPR183, GPR3, GPR34, GPR55, GPR61, GPR62, GPR65, GPR68, GPR85, GPT2, GPX1, GPX7, GRAMD1B, GRHL1, GRIK3, GRK3, GRM3, GRM6, GSDMA, GSG1, GSR, GSTM2, GSTZ1, GTF2E2, GTF2IRD2B, GTPBP6, GTSE1, GULP1, GYG1, H1-10, H1-7, H2BC21, H3C1, H3C12, H4C11, HAAO, HAL, HASPIN, HAUS8, HAVCR2, HAX1, HBQ1, HBZ, HCAR1, HCAR2, HCLS1, HCN1, HCST, HDLBP, HECTD3, HEG1, HEMK1, HENMT1, HERC3, HERC5, HES4, HESX1, HFM1, HGSNAT, HHEX, HHIPL1, HIKESHI, HIVEP3, HJURP, HK3, HLX, HMGB2, HMGCL, HNF4G, HOOK1, HOPX, HOXB2, HPCA, HPCAL1, HPDL, HPGDS, HRH1, HROB, HS3ST6, HSD11B2, HSPA12B, HSPB6, HSPB7, HSPB8, HSPBAP1, HTR5A, HTR7, HTRA2, HYAL2, HYI, HYKK, ID1, ID2, ID3, IDUA, IER5L, IFFO1, IFI27L2, IFI44, IFI44L, IFIT2, IFRD2, IGF1, IGLON5, IGSF22, IGSF3, IKZF4, IL10RA, IL11RA, IL17D, IL17RD, IL18RAP, IL1R1, IL1R2, IL20, IL24, IL2RA, IL2RB, IL34, IL7R, IMPA2, IMPDH1, INHBC, INKA1, INPP1, INPP5E, INPP5K, INSL3, INSYN1, INSYN2B, INTS11, INTS4, INTS9, IPO13, IQCC, IQGAP3, IQSEC1, IQSEC3, IRAK2, IRAK3, IRGC, IRX3, IRX5, ISLR, ITGA10, ITGAM, ITGB2, ITIH4, ITM2A, ITPRIPL1, JAK3, JAML, JCHAIN, JDP2, JMJD4, JPH4, JPT2, KANK3, KASH5, KAT7, KAZN, KBTBD8, KCNA3, KCNC3, KCNC4, KCND1, KCNE5, KCNG2, KCNG3, KCNH6, KCNJ10, KCNJ12, KCNJ5, KCNJ9, KCNK6, KCNN1, KCNN4, KCNQ1, KCNQ4, KCTD7, KCTD9, KDF1, KHDC1, KHDC1L, KHDRBS2, KIAA2013, KIF11, KIF18B, KIF19, KIF1A, KIF20A, KIF21B, KIF22, KIF23, KIF24, KIF25, KIF26A, KIF3C, KIF7, KIFC1, KIR2DL3, KIRREL1, KISS1R, KLF15, KLF5, KLHDC8B, KLHDC9, KLHL17, KLHL18, KLHL22, KLHL29, KLHL35, KLHL5, KLHL6, KLK1, KLRB1, KLRD1, KMT5A, KNDC1, KRABD3, KRT14, KRT19, KRT40, KRT78, KRT8, KRTCAP3, KTI12, KY, KYAT1, L1TD1, LACC1, LACTBL1, LAD1, LAIR1, LAIR2, LAMA3, LAMC3, LAMTOR5, LAPTM5, LARP6, LAT2, LCA5, LCE1E, LCNL1, LCP2, LDB2, LDHD, LDLRAP1, LEF1, LEKR1, LEPROTL1, LETM2, LGALS9, LGR4, LGR6, LHFPL4, LIG1, LILRA1, LILRA2, LILRA6, LILRB1, LILRB2, LILRB3, LILRB4, LILRB5, LIMK1, LIN7B, LIPH, LLGL2, LMAN2, LMNA, LMNB1, LMO2, LMO4, LMO7, LNP1, LOX, LOXL1, LOXL2, LPAR1, LPAR5, LPIN1, LRATD1, LRGUK, LRP5, LRRC15, LRRC2, LRRC25, LRRC32, LRRC56, LRRC73, LRRC74B, LRTM1, LSM10, LSR, LST1, LTAP1, LTB, LURAP1, LY6K, LY86, LYLDT1, LYPD3, LYPD6B, LYPLA2, LYSMD2, LYST, LYZ, LZTS3, MACO1, MAD2L2, MAF, MAFA, MAFB, MAFF, MAGEB17, MAGEE1, MAGEE2, MAGEH1, MAGI1, MAGI2, MALSU1, MAML2, MAN1C1, MAOA, MAP1LC3C, MAP3K6, MAP7D1, MAP7D3, MAPK4, MAPKAPK3, MAPRE3, MARCHF2, MARCHF9, MARCKSL1, MARCO, MAST1, MAST2, MAST3, MAST4, MATN1, MCAT, MCC, MCM7, MCRS1, MCTP1, MDGA2, MDK, ME3, MEAF6, MEAK7, MED18, MED8, MED9, MEFV, MEIG1, MEIOB, MEIOSIN, MEIS1, MEN1, MERTK, MESP2, METTL25B, METTL27, METTL2A, MEX3D, MFAP2, MFN2, MFSD2A, MIA, MIB2, MICOS10, MIGA2, MIIP, MILR1, MIPEP, MKI67, MLKL, MLLT11, MLLT3, MLX, MLXIP, MMAB, MMADHC, MMD, MMEL1, MND1, MNDA, MNMIP1, MOB3C, MOCOS, MOCS1, MOG, MOGAT1, MOK, MON1A, MORN4, MPDU1, MPEG1, MPG, MPL, MRAP2, MRAS, MRC1, MREG, MRGPRE, MRM3, MROH7, MRPL10, MRPL20, MRPL34, MRPL45, MRPS15, MRPS17, MRPS18A, MRTO4, MS4A14, MS4A4A, MS4A6A, MS4A7, MSANTD1, MSC, MSRB1, MST1, MT1X, MTCP1, MTFR1L, MTHFR, MUC22, MUC3A, MUC7, MUTYH, MXD3, MYBL2, MYCL, MYD88, MYH10, MYL11, MYL4, MYL5, MYO1C, MYO1D, MYO1F, MYO5C, MYOZ3, MYT1L, MYZAP, NAALAD2, NAALADL2, NABP1, NADK, NAGA, NAGK, NAGLU, NAP1L2, NAP1L3, NBEAL2, NBL1, NBPF1, NBR1, NCAM2, NCAN, NCAPD2, NCCRP1, NCDN, NCF1, NCF2, NCF4, NCKAP1L, NCOR1, NCOR2, NCR1, NCSTN, NDE1, NDN, NDOR1, NDP, NDRG1, NDRG2, NDUFA13, NDUFAF3, NDUFS2, NDUFS5, NEB, NECTIN2, NEIL3, NEK2, NELL2, NETO2, NEURL1, NEURL1B, NEURL3, NFAM1, NFASC, NFIA, NFIB, NFKBIB, NFYC, NHLRC4, NHSL3, NIN, NIPSNAP3B, NISCH, NKAIN2, NKAIN3, NKX2-4, NLGN1, NLGN2, NLGN3, NLRP1, NLRP2, NLRP3, NME6, NMRAL1, NMU, NNT, NOB1, NOL9, NOVA1, NPC2, NPIPB2, NPL, NPLOC4, NPM3, NPTX2, NPTXR, NR0B1, NR1H3, NR3C2, NR4A1, NRBP2, NRIP3, NRROS, NRXN2, NSD2, NSMCE1, NSUN5, NT5C, NTF3, NTN5, NTNG1, NUDT1, NUDT10, NUDT11, NUDT16, NUMA1, NUP37, NUSAP1, NUTM2D, NXF3, NXN, NXPE3, NXPH4, NYAP1, NYNRIN, OAZ3, ODAD3, ODF2L, OGG1, OIP5, OLIG1, ONECUT1, OR10Q1, OR13J1, OR2W3, OR51B4, OSBPL9, OSCP1, OTUB2, OXA1L, OXER1, OXT, P2RX1, P2RY13, P2RY6, P2RY8, P3H1, P4HA1, PA2G4, PABPC4, PACSIN2, PADI1, PAICS, PAK5, PALD1, PALMD, PANK4, PAOX, PAPSS1, PAQR6, PAQR7, PARM1, PARN, PARP14, PARP15, PARP3, PARVB, PARVG, PAX8, PBK, PBX1, PBX4, PC, PCBP3, PCBP4, PCDHAC2, PCDHB11, PCDHB12, PCDHB16, PCDHB6, PCDHGC3, PCLAF, PCSK1, PCSK1N, PCSK2, PCYT1A, PDC, PDCD1LG2, PDCL3, PDGFC, PDK3, PDK4, PDLIM4, PDXDC1, PDZD4, PEF1, PELI3, PER2, PER3, PES1, PEX14, PF4V1, PFKFB1, PFN4, PGD, PGM1, PGM2L1, PHACTR2, PHACTR4, PHB1, PHC2, PHKA1, PHLDB2, PHLDB3, PHLPP1, PI4K2A, PIAS3, PICK1, PIDD1, PIGP, PIGZ, PIH1D1, PIK3C2B, PIK3R5, PILRA, PIM1, PIM3, PIMREG, PINX1, PIP4K2A, PKD2L1, PKDCC, PKMYT1, PKNOX2, PLA2G15, PLA2G1B, PLA2G4F, PLAAT1, PLAC1, PLAC8, PLAG1, PLAUR, PLBD1, PLCD1, PLCD3, PLD2, PLD4, PLEK, PLEKHB1, PLEKHG4, PLEKHM2, PLEKHO2, PLIN2, PLIN5, PLK1, PLK3, PLOD3, PLPP1, PLPP5, PLPPR2, PLSCR3, PLSCR4, PLXNA1, PLXNA2, PLXNA4, PLXND1, PMEPA1, PNMA3, PNOC, POC1A, PODN, PODXL, POF1B, POLDIP2, POLDIP3, POLM, POLR1D, POLR3D, POMGNT2, POMZP3, POP5, PORCN, POU2F2, POU3F3, POU5F1B, POU6F2, PPEF1, PPFIA3, PPFIBP2, PPM1F, PPOX, PPP1CA, PPP1R12C, PPP1R14A, PPP1R18, PPP1R2B, PPP1R42, PPP1R7, PPP2CB, PPP2R2A, PPP2R5B, PPP4R4, PPP6R1, PRADC1, PRAG1, PRC1, PRDM1, PRDM11, PRDM2, PRDM7, PRDM9, PRDX1, PRDX6, PREP, PRIMA1, PRKAA2, PRKAG1, PRKAG3, PRKCB, PRKD1, PRKG1, PRMT1, PRMT6, PROCR, PROSER2, PRPF19, PRPF6, PRPF8, PRR11, PRR19, PRRT3, PRRT4, PRSS27, PRSS36, PRSS54, PRUNE2, PRXL2B, PSD, PSD4, PSMB4, PSMB6, PSMC3IP, PSMD4, PSME3, PSMG2, PSTPIP2, PTAFR, PTCH2, PTCRA, PTEN, PTGDS, PTGER1, PTGES3L, PTGIR, PTMS, PTPN5, PTPN6, PTPRE, PTPRO, PTTG1, PWWP3A, PYGM, QPCTL, QSOX1, R3HCC1, R3HDML, RAB17, RAB20, RAB25, RAB27A, RAB2B, RAB30, RAB3A, RAB3D, RAB42, RAB43, RAB7A, RAB8B, RAC1, RACGAP1, RAD51, RAD51C, RAD51D, RAD54L2, RADIL, RAET1G, RAF1, RAMP1, RAMP2, RAMP3, RAP1GAP2, RAP2B, RARB, RARRES1, RASAL3, RASGEF1A, RASGRF2, RASGRP4, RASSF1, RASSF10, RASSF4, RBM11, RBM15B, RBMS3, RBP5, RBPJL, RBPMS2, RCAN2, RCC1L, RCN1, RCN3, RCSD1, RDM1, REC8, REEP6, REG4, RER1, REXO5, RFC2, RFLNA, RFLNB, RFNG, RFX2, RGL1, RGS16, RGS22, RGS7, RGS8, RHBDL2, RHCE, RHCG, RHEBL1, RHNO1, RHOB, RHOJ, RIBC2, RIIAD1, RIMS3, RIPK3, RIPOR2, RIPPLY2, RITA1, RLN1, RMI2, RMND1, RNASE2, RNASE4, RNASE6, RNF11, RNF130, RNF157, RNF166, RNF170, RNF208, RNF212B, RNF220, RNF32, RNF40, ROBO1, ROGDI, ROPN1B, RPA1, RPEL1, RPH3AL, RPL23A, RPL27, RPS4Y2, RRAGC, RRM1, RRM2, RSPH4A, RTL8A, RTL8B, RUBCN, RUFY1, RUNDC1, RWDD3, S100P, S1PR4, SACK1D, SACK1G, SAFB2, SALL1, SALL2, SAMD3, SAP18, SAPCD2, SARAF, SASH3, SAXO5, SCAMP4, SCAMP5, SCARB1, SCEL, SCGB1D2, SCIMP, SCN3B, SCN5A, SCN8A, SCPEP1, SCRN1, SCRT1, SCRT2, SDF2, SDF4, SDR16C5, SEC13, SEC14L6, SEC61G, SELENOK, SELL, SELPLG, SEMA3G, SENP2, SEPTIN5, SERP2, SERPINB4, SERPINE2, SF3B2, SFN, SFRP1, SGF29, SGSM2, SH2B3, SH2D3C, SH3BGRL3, SH3TC2, SHANK3, SHB, SHC3, SHCBP1, SHE, SHISA3, SHISA4, SHISA5, SHISA6, SHISA8, SHKBP1, SHMT2, SHROOM2, SHROOM3, SIGLEC1, SIGLEC15, SIGLEC5, SIGLEC8, SIGMAR1, SIN3B, SIPA1, SIRPB2, SKA1, SKA3, SKI, SKIC2, SLA, SLC10A7, SLC12A5, SLC12A7, SLC12A8, SLC15A2, SLC1A3, SLC1A4, SLC1A7, SLC22A4, SLC23A2, SLC24A2, SLC24A3, SLC25A10, SLC25A23, SLC25A26, SLC25A33, SLC25A34, SLC25A35, SLC25A52, SLC29A2, SLC2A10, SLC2A12, SLC2A6, SLC2A8, SLC2A9, SLC30A2, SLC30A4, SLC32A1, SLC34A1, SLC35D4, SLC35E4, SLC37A1, SLC37A2, SLC39A13, SLC39A14, SLC40A1, SLC43A2, SLC45A1, SLC45A2, SLC49A3, SLC49A4, SLC4A3, SLC4A4, SLC51A, SLC5A1, SLC5A10, SLC5A9, SLC66A1, SLC68A1, SLC6A12, SLC6A6, SLC6A8, SLC7A1, SLC9A9, SLCO2A1, SLCO2B1, SLCO4A1, SLCO6A1, SLFN13, SMAP2, SMCO3, SMG6, SMIM1, SMIM10, SMIM10L2B, SMIM19, SMIM3, SMIM45, SMIM9, SMPD3, SMS, SMYD4, SNAI2, SNAI3, SNAP25, SNCB, SNCG, SND1, SNN, SNPH, SNTG2, SNX32, SNX8, SOAT1, SOCS7, SOD3, SORCS2, SOSTDC1, SOWAHD, SOX5, SOX8, SPAG5, SPAG7, SPAG8, SPATA20, SPATA6L, SPC24, SPC25, SPDYE1, SPDYE21, SPI1, SPINK1, SPINK8, SPMAP2L, SPMIP4, SPMIP8, SPOCK2, SPR, SPSB1, SPTBN4, SPTBN5, SPX, SRD5A3, SREBF2, SRGAP3, SRM, SRR, SRRM1, SRRM5, SS18L2, SSBP4, SSC4D, SSPN, SSRP1, ST3GAL1, ST3GAL3, ST6GALNAC3, ST6GALNAC4, ST7, ST8SIA1, ST8SIA3, ST8SIA6, STAB1, STAC3, STAMBPL1, STARD6, STARD9, STAT4, STAT6, STEAP1B, STIM2, STIMATE, STK16, STK40, STOML1, STOML3, STON1, STON2, STOX2, STRIP1, STX1B, STXBP6, SUFU, SUGCT, SULT4A1, SULT6B1, SUMF2, SUOX, SUSD3, SVBP, SWI5, SYBU, SYF2, SYNC, SYNE2, SYNE4, SYNGR1, SYNGR4, SYT3, SZT2, TAB1, TACC1, TACC3, TAF13, TAF15, TAFA5, TAGAP, TAGLN3, TANGO2, TAP2, TAS1R1, TAS2R1, TASL, TBC1D13, TBC1D2, TBC1D22A, TBC1D4, TBCD, TBL2, TBX2, TCAP, TCEAL6, TCERG1L, TCF15, TCHH, TCN1, TDRD10, TDRP, TEAD2, TEAD4, TECTB, TEDC1, TEDC2, TEN1, TENM2, TENT5A, TERT, TESC, TESK2, TESMIN, TEX19, TEX47, TFAP2B, TFAP4, TFCP2L1, TFEB, TFEC, TFF3, TFPI, TGFB1I1, THAP4, THBS4, THOC3, THRA, THSD7A, THTPA, TIMCC, TIMELESS, TIMM22, TIMM50, TIMMDC1, TIMP4, TIPE2, TK1, TKTL2, TLCD1, TLE1, TLNRD1, TLR1, TLR5, TLR7, TLR8, TM2D2, TM6SF2, TMA7, TMC8, TMCC1, TMCC2, TMEM106C, TMEM108, TMEM115, TMEM121, TMEM139, TMEM150B, TMEM151A, TMEM171, TMEM179, TMEM203, TMEM215, TMEM217, TMEM221, TMEM233, TMEM234, TMEM240, TMEM25, TMEM250, TMEM255B, TMEM26, TMEM273, TMEM278, TMEM38A, TMEM41A, TMEM42, TMEM44, TMEM45A, TMEM51, TMEM54, TMEM59L, TMEM63C, TMEM69, TMEM86A, TMIE, TMPRSS3, TMPRSS5, TNF, TNFSF14, TNIK, TNK1, TNK2, TNNC2, TNNI3K, TOE1, TOMM22, TOP2A, TP53, TP53I13, TP53INP2, TP73, TPD52L1, TPM3, TPPP, TPRA1, TPRG1L, TPSG1, TPTE2, TPX2, TRABD2A, TRAF3IP2, TRAFD1, TRAK1, TRAP1, TRAPPC14, TRAPPC3, TRIM14, TRIM16, TRIM3, TRIM45, TRIM51, TRIM62, TRIM63, TRIP10, TRNAU1AP, TRO, TROAP, TRPA1, TRPM1, TRPS1, TRPV4, TRPV5, TSACC, TSC22D2, TSHZ3, TSKU, TSLIG1, TSPAN15, TSPAN31, TSPAN5, TSSK3, TTC19, TTC21A, TTC31, TTC34, TTC36, TTC39B, TTC4, TTC9, TTI2, TTK, TTLL13, TTLL3, TTLL7, TTPA, TTYH2, TUBA4A, TUBA8, TUBB8B, TUFM, TUSC1, TUSC2, TUSC3, TXNDC11, TXNDC12, TXNRD2, TYMS, TYROBP, U2AF1L4, UAP1L1, UBA7, UBAC2, UBE2C, UBE2D4, UBE2E2, UBE2E3, UBE2G1, UBE2H, UBE2J2, UBE2L6, UBFD1, UBIAD1, UBXN11, UBXN8, UCHL1, UCK2, UCN, UMODL1, UNC13B, UPK2, UPP2, UROD, USP2, USP35, USP39, USP51, USP54, VAMP3, VAV1, VDAC3, VEGFB, VENTX, VIPAS39, VMA22, VMO1, VN1R2, VPS33B, VPS37D, VPS72, VSIG10L, VSIG4, VSIR, VSX1, VTN, WAS, WASHC1, WDR62, WDR77, WDR88, WDTC1, WEE1, WFDC2, WIPF1, WIPF2, WNK2, WNT4, WNT6, WNT7B, WNT8B, WRAP73, XCL1, XCL2, XKR5, XKR8, XRCC6, XTBD1, XXYLT1, XYLB, YBEY, YBX3, YIPF1, YJEFN3, YJU2B, YWHAE, YWHAH, ZAR1, ZBTB17, ZBTB40, ZBTB48, ZC3H11B, ZC3H12A, ZC3H12B, ZCCHC18, ZDHHC15, ZDHHC18, ZDHHC22, ZDHHC3, ZFAND2B, ZFAND5, ZFYVE26, ZHX1, ZMAT3, ZMYND15, ZNF211, ZNF217, ZNF232, ZNF280B, ZNF282, ZNF333, ZNF362, ZNF415, ZNF433, ZNF439, ZNF445, ZNF462, ZNF469, ZNF497, ZNF503, ZNF516, ZNF521, ZNF532, ZNF575, ZNF576, ZNF589, ZNF593, ZNF622, ZNF648, ZNF683, ZNF684, ZNF692, ZNF695, ZNF70, ZNF763, ZNF775, ZNF783, ZNF789, ZNF804A, ZNF821, ZNF835, ZNF843, ZNF844, ZNRF1, ZP1, ZP4, ZSCAN1, ZSCAN2, ZSCAN22, ZSWIM5, ZSWIM7
